Paper: PMC12830078
Source: Rummagene, which extracts columns of genes from supplementary tables. Genes are given as human symbols even where the study used another organism, and not in the table's order.

Column: main.nxml-Table_1-gene
Genes (38): GABRP, OGN, CTSS, PRF1, CCL5, S100A8, RNASE1, FOLR2, AGR3, ERBB3, HLA-DQA2, SYNPO2, EMCN, TOP2A, MYB, GNLY, RGS5, GZMB, SFRP1, FCN1, NDRG2, DCN, ADGRL4, PDZK1, PBK, CD69, BIRC5, LUM, HLA-DQA1, MYLK, FRMD6, CXCR2, LYVE1, IRX5, DIPK2B, LYZ, IL1R2, SLCO2B1

Column: main.nxml-Table_2-gene
Genes (32): TMEM47, NKG7, PIP, PTN, MALL, AREG, CXCL2, PTPRC, CD74, SERPINA1, IFI44L, CCL5, GNG2, SLC25A25, KLK6, SPN, GZMB, SFRP1, MX1, NFKBIA, TPX2, BCL3, IFIT1, PRXL2A, RND1, TOP2A, EREG, TCIM, TFF1, KLK7, LTF, TYMS

Column: main.nxml-Table_4-gene
Genes (28): COL15A1, GZMA, RGS5, LONRF2, TINAGL1, HOPX, HMGB2, LRRN1, CCN5, CCL5, PRAME, TFF3, FRZB, PLA2G2A, DHFR, HLA-DRA, CCL3L1, CXCL14, SCG2, APOD, TNC, ACKR3, AGR2, SBSPON, FOXA1, NKG7, CKS2, HLA-DQA2
